Paper: PMC4562124
Gene lists read by software from the paper's tables and supplementary files (Rummagene). Names were converted to human gene symbols, whatever the organism studied; row order is not kept.

Column: 13287_2015_Article_152.nxml--Unnamed_0
Caption: were observed between normal and reactive BM MSCs for all other markers analyzed (Table **2**)  Distribution and phenotypic profile of CD13high CD105+ CD45– cells in normal versus reactive bone marrow samplesAntigenic profile% CD13high CD105+ CD45− cellsCD10(75–97 %)CD11bCD13(100–100 %)CD14CD19CD34CD45CD73CD90CD105CD117CD146HLA-DR(78–100 %)
Genes (10): NT5E, ANPEP, THY1, KIT, CD34, CD14, MME, MCAM, CD19, PTPRC
